Paper: PMC10610616
Source: Rummagene, which extracts columns of genes from supplementary tables. Genes are given as human symbols even where the study used another organism, and not in the table's order.

Column: toxics-11-00857.nxml--Gene
Caption: cycle threshold (CT) values were used to study the variations in gene expression [36]. **Table 1**  Primers for gene expression by RT-PCROGG1R:IFN-γBaxBcl-2SODCaspase-3COX-2GAPDH
Genes (5): SOD1, BCL2, OGG1, PTGS2, GAPDH
